Paper: PMC9489842
Gene lists read by software from the paper's tables and supplementary files (Rummagene). Names were converted to human gene symbols, whatever the organism studied; row order is not kept.

Column: DataSheet1.docx-1-Gene
Caption: Click here for additional data file
Genes (9): CDK5R1, ATP5PF, RELN, SYP, HOMER1, GRIN1, SLC2A1, GPHN, SEMA3A
